Paper: PMC6456256
Gene lists read by software from the paper's tables and supplementary files (Rummagene). Names were converted to human gene symbols, whatever the organism studied; row order is not kept.

Column: nihms-773807.nxml--Unnamed_0
Caption: none were significant after controlling the family-wise error rate at 5% over 58 tests (**Table 2**)  Association Results for 29 Blood Pressure SNPsLocusMTHFR-NPPBMOV10SLC4A7ULK4MECOMFGF5SLC39A8GUCY1A3-GUCY1B3NPR3-C5orf23EBF1HFEBAT2-BAT5CACNB2(5')CACNB2(3')C10orf107PLCE1CYP17A1-NT5C2ADMPLEKHA7FLJ32810-TMEM133ATP2B1SH2B3TBX5-TBX3CYP1A1-ULK3FURIN-FESGOSR2ZNF652JAG1GNAS-EDN3
Genes (17): ADM ATP2B1 CABCOCO1 EBF1 FGF5 GOSR2 HFE JAG1 MECOM MOV10 PLCE1 PLEKHA7 SH2B3 SLC39A8 SLC4A7 ULK4 ZNF652
